Source: Rummagene, which extracts columns of genes from supplementary tables. Genes are given as human symbols even where the study used another organism, and not in the table's order.

Genes (1325): ABHD12, ABHD2, ABHD3, ABI3, ABLIM1, ABRACL, ACAA2, ACAT2, ACD, ACOT7, ACP1, ACP5, ACTB, ACTG1, ACTL6A, ACYP1, ADAM10, ADAM8, ADGRE5, ADGRG1, ADRM1, AFAP1L2, AGPAT5, AGTRAP, AHCY, AHI1, AHNAK, AHR, AHSA1, AKAP13, AKIP1, AKNA, AKR1B1, AKR7A2, ALDOA, ALKBH7, ALOX5AP, ANAPC11, ANKRD37, ANLN, ANP32B, ANP32E, ANXA2, ANXA5, AOAH, AP1M1, AP1S1, AP2S1, APEX1, APMAP, APOBEC3B, APOBEC3C, APOBEC3G, APP, ARAP2, AREG, ARHGAP11A, ARHGAP11B, ARHGAP9, ARHGDIA, ARID4B, ARL4C, ARL6IP1, ARL6IP4, ARL6IP5, ARL6IP6, ARPC1B, ARPC2, ARPC5, ARPC5L, ARRB2, ASF1B, ASPM, ATAD2, ATAD5, ATF3, ATM, ATP10D, ATP1B3, ATP2B1, ATP5F1D, ATP5IF1, ATP5MC1, ATP5MC3, ATP5MF, ATP5PD, ATP5PF, ATP6V0E2, ATP8A1, AURKA, AURKB, AUTS2, AZIN1, B3GNT7, B4GALT1, BACH2, BAG3, BANF1, BARD1, BATF, BAZ1B, BCAP29, BCL2, BCL2A1, BCL2L11, BCL2L12, BEX2, BEX4, BHLHE40, BIN1, BIRC5, BLM, BLOC1S1, BOLA3, BRCA1, BRCA2, BRI3BP, BRK1, BTF3, BTG1, BTG3, BUB1, BUB3, C12orf75, C1orf162, C1orf35, C21orf58, CACYBP, CALM2, CALM3, CAMK1, CAPG, CAPN2, CARHSP1, CASP8AP2, CAST, CAT, CBLB, CBX1, CBX3, CBX5, CCDC167, CCDC28B, CCDC34, CCDC85B, CCL3, CCL3L3, CCL4, CCL4L2, CCL5, CCNA2, CCNB1, CCNB2, CCND2, CCND3, CCR7, CCSER2, CCT4, CD151, CD2, CD244, CD247, CD300A, CD320, CD38, CD3E, CD44, CD48, CD52, CD55, CD59, CD63, CD69, CD7, CD74, CD83, CD9, CDC20, CDC25B, CDC42EP3, CDC45, CDC6, CDCA2, CDCA3, CDCA4, CDCA5, CDCA7, CDCA7L, CDCA8, CDK1, CDK2, CDK2AP2, CDK4, CDK6, CDKN1A, CDKN1B, CDKN2A, CDKN2C, CDKN2D, CDKN3, CDT1, CEMIP2, CENPA, CENPE, CENPF, CENPH, CENPK, CENPM, CENPN, CENPP, CENPU, CENPW, CEP152, CEP55, CEP57, CFL1, CGAS, CHAF1A, CHAF1B, CHCHD2, CHEK1, CHMP1B, CHORDC1, CHST12, CHTF18, CIAO2A, CIB1, CIP2A, CISD3, CITED2, CKAP2, CKAP2L, CKAP5, CKLF, CKS1B, CKS2, CLDND1, CLEC2B, CLIC1, CLIC3, CLK1, CLN6, CLNK, CLSPN, CLTA, CMC1, CMC2, CNIH1, CNOT2, CNOT6L, CNPY3, CNTRL, COA3, COMMD4, COPS3, CORO1A, COTL1, COX17, COX5A, COX6A1, COX6C, COX8A, COXFA4, CPAP, CRIP1, CRTAM, CSF1, CSF2, CSNK2B, CSRP1, CST7, CSTB, CTLA4, CTNNAL1, CTPS1, CTSA, CTSC, CTSD, CTSW, CXCR4, CXCR6, CYB5B, CYBA, CYC1, CYTIP, DAPK2, DAZAP1, DBI, DCK, DCTN3, DCTPP1, DCXR, DDB2, DDIT3, DDX11, DDX24, DDX39A, DEDD2, DEK, DENND4A, DEPDC1B, DGCR6L, DHFR, DHRS4L2, DIAPH3, DLGAP5, DNAJA1, DNAJA4, DNAJB1, DNAJB4, DNAJB6, DNAJC8, DNAJC9, DNMT1, DOK2, DONSON, DPM2, DRAXIN, DSCC1, DSN1, DTL, DTYMK, DUSP1, DUSP10, DUSP2, DUT, DYNC2I2, DYNLL1, E2F1, E2F7, EBP, ECT2, EEF1A1, EEF1B2, EEF1G, EEF2, EIF2S2, EIF3E, EIF3L, EIF4A2, EIF4B, EIF4EBP1, ELAVL1, ELL2, ELOC, EML4, EMP3, ENO1, ENTPD1, ERH, ERP29, ESCO2, EVL, EXOSC8, EXOSC9, EZH2, EZR, FABP5, FAM111A, FAM111B, FAM133B, FAM177A1, FAM3C, FANCD2, FANCG, FANCI, FASLG, FBXL5, FBXO34, FBXO5, FDPS, FEN1, FES, FH, FIBP, FKBP11, FKBP1A, FKBP3, FKBP4, FN3KRP, FOS, FOSB, FOSL2, FOXM1, FOXP1, FTH1, FTL, FUCA1, FXYD5, FXYD7, FYN, G3BP2, GABARAPL1, GALNT2, GAPDH, GBP3, GBP5, GEM, GGCT, GGH, GINS2, GINS4, GLIPR1, GLO1, GLRX, GLRX3, GMNN, GMPS, GNA15, GNAI2, GNG2, GNG5, GNGT2, GNLY, GOLIM4, GPAA1, GPCPD1, GPN1, GPR183, GPR25, GPR65, GPR68, GPRIN3, GPX4, GSN, GSS, GSTO1, GSTP1, GTSE1, GUSB, GZMA, GZMB, GZMH, GZMK, GZMM, H1-10, H1-2, H1-3, H1-4, H1-5, H2AC11, H2AC12, H2AC13, H2AC14, H2AC16, H2AC17, H2AC20, H2AC25, H2AC6, H2AX, H2AZ1, H2AZ2, H2BC11, H2BC9, H3-3A, H3C2, H3C3, H4C3, HACD3, HADH, HAGH, HAUS1, HAUS4, HAUS8, HCFC1R1, HCST, HELLS, HELZ, HERPUD1, HIBCH, HIF1A, HINT1, HINT2, HIRIP3, HJURP, HLA-DMA, HLA-DPA1, HLA-DPB1, HLA-DQA1, HLA-DQB1, HLA-DRA, HLA-DRB1, HLA-DRB5, HMGA1, HMGB1, HMGB2, HMGB3, HMGN1, HMGN2, HMGN3, HMGXB4, HMMR, HMOX1, HNRNPA0, HNRNPA1, HNRNPA2B1, HNRNPA3, HNRNPAB, HNRNPD, HNRNPF, HNRNPR, HP1BP3, HPGD, HPRT1, HSD17B7, HSP90AA1, HSP90AB1, HSPA1A, HSPA1B, HSPA4, HSPA6, HSPA8, HSPB1, HSPD1, HSPE1, HSPH1, HTATSF1, HYCC1, IAH1, ICMT, ID2, ID3, IDH2, IER3, IER3IP1, IER5, IFI16, IFI27L1, IFI27L2, IFITM1, IFITM2, IFITM3, IFNG, IFNGR1, IFT25, IGFBP4, IGFBP7, IKZF3, IL12RB2, IL21R, IL2RB, IL32, IL7R, ILF2, ILF3, ILK, IMPDH2, INAFM1, INO80E, INPP1, INPP5F, INSIG1, IQGAP2, IRF1, IRF7, IRF8, ISG15, ISG20, ITGA1, ITGAE, ITGAX, ITGB1BP1, ITGB2, ITGB3BP, ITM2A, ITM2C, JAG1, JPT1, JUN, KDM2A, KDM6B, KEAP1, KIF11, KIF14, KIF15, KIF20B, KIF22, KIF23, KIF2C, KIF4A, KIFC1, KIR2DL4, KLRB1, KLRC1, KLRC3, KLRD1, KNL1, KNTC1, KPNA2, KPNB1, KRT81, KRT86, LAG3, LAGE3, LAMTOR2, LAPTM5, LAT2, LAYN, LBH, LBR, LCP1, LDHB, LDLR, LDLRAD4, LEPROTL1, LGALS1, LGALS3, LIG1, LITAF, LMF2, LMNA, LMNB1, LMNB2, LPCAT4, LRR1, LRRC45, LRRC59, LSM2, LSM3, LSM4, LSM5, LSM6, LSM7, LSM8, LSP1, LSR, LTA4H, LTB, LUC7L2, LY6E, LYN, LYST, MACROH2A1, MAD2L1, MAD2L2, MAFF, MAGOHB, MALT1, MAST4, MASTL, MATK, MBNL2, MCM10, MCM2, MCM3, MCM4, MCM5, MCM6, MCM7, MCM8, MCUR1, MDH1, MEA1, MELK, METTL26, MFGE8, MGAT4A, MICB, MID1IP1, MIF, MIS18A, MIS18BP1, MKI67, MND1, MOXD1, MPC2, MPHOSPH9, MRPL10, MRPL11, MRPL13, MRPL18, MRPL34, MRPL37, MRPL51, MRPL52, MRPL57, MRPS11, MRPS16, MRPS26, MRPS34, MRPS6, MSH2, MSH6, MSN, MT-ND6, MT1X, MT2A, MTFP1, MTHFD1, MTHFD2, MX1, MXD3, MYADM, MYBL2, MYC, MYCBP, MYH9, MYL6B, MYLIP, MZT1, MZT2A, MZT2B, NAA38, NAA50, NABP2, NACA, NAMPT, NAP1L1, NASP, NCAPD2, NCAPD3, NCAPG, NCAPG2, NCAPH, NCAPH2, NCF4, NCOA7, NCOR2, NCR2, NCR3, NDC80, NDE1, NDFIP2, NDUFA12, NDUFA2, NDUFA6, NDUFAB1, NDUFB10, NDUFB11, NDUFB2, NDUFB3, NDUFB6, NDUFS6, NDUFS8, NDUFV1, NEDD9, NELFE, NEU1, NFATC2IP, NFE2L2, NFKB1, NFKBIE, NFKBIZ, NHP2, NKG7, NME1, NME2, NONO, NOP53, NOP56, NPM1, NR4A1, NR4A2, NR4A3, NRM, NSD2, NSMCE1, NUCB1, NUCB2, NUCKS1, NUDC, NUDCD2, NUDT1, NUDT21, NUDT4, NUDT8, NUF2, NUP50, NUSAP1, NUTF2, OASL, OAZ1, ODC1, ORC6, OSM, OTULIN, P4HB, PA2G4, PABPC1, PAFAH1B3, PAICS, PAQR4, PARK7, PARP1, PARP8, PAXX, PBXIP1, PCBP2, PCID2, PCLAF, PCMT1, PCNA, PCNT, PDAP1, PDCD4, PDCD5, PDE4B, PDE4D, PDE7A, PDIA6, PDLIM7, PECAM1, PFKFB3, PFKL, PFN1, PGAM1, PGD, PGLS, PHF19, PHF5A, PHLDA1, PHYKPL, PIK3IP1, PIK3R1, PIM1, PIM3, PIN1, PITPNC1, PKM, PKMYT1, PLAAT3, PLAAT4, PLAC8, PLEKHF1, PLEKHJ1, PLK1, PLK2, PLP2, PLPP1, PMAIP1, PMM1, PMVK, PNKD, PNRC1, POC1A, POLA2, POLD1, POLD2, POLD3, POLE, POLE3, POLE4, POLQ, POLR1H, POLR2E, POLR2H, POLR2J, POLR3K, POP7, PPDPF, PPIA, PPIF, PPIG, PPIH, PPM1G, PPP1CA, PPP1R15A, PPP1R16B, PPP1R18, PPP1R2, PPP2R5C, PPP4C, PPP5C, PRC1, PRDM1, PRDX1, PRDX2, PRDX3, PRELID1, PREX1, PRF1, PRIM1, PRIM2, PRKDC, PRKX, PRMT9, PRPF6, PRPS2, PRPSAP1, PRR13, PRR7, PRRG4, PSIP1, PSMA1, PSMA2, PSMA4, PSMA6, PSMB2, PSMB3, PSMB8, PSMB9, PSMC3, PSMD1, PSMD14, PSME2, PSMG1, PSMG2, PTBP1, PTMA, PTMS, PTPN18, PTPN22, PTPN7, PTPRC, PTPRCAP, PTTG1, RAB8A, RAB8B, RAB9A, RAC1, RAC2, RACGAP1, RACK1, RAD1, RAD18, RAD21, RAD23A, RAD51, RAD51AP1, RAD51C, RALY, RAMP1, RAN, RANBP1, RANBP2, RBBP4, RBBP7, RBBP8, RBM17, RBX1, RCC2, RDX, RECQL, REEP4, REL, RFC1, RFC2, RFC3, RFC4, RFC5, RFWD3, RGCC, RGS1, RGS16, RGS2, RHEB, RHEBL1, RHOA, RHOB, RHOC, RHOH, RNASEH2A, RNASEH2B, RNASEH2C, RNF130, RNF149, RNF167, RNF19A, RNF213, RNPS1, ROMO1, RORA, RPA1, RPA2, RPA3, RPL10, RPL10A, RPL11, RPL12, RPL13, RPL13A, RPL14, RPL15, RPL17, RPL18, RPL18A, RPL19, RPL21, RPL22, RPL22L1, RPL23, RPL24, RPL26, RPL27, RPL28, RPL29, RPL3, RPL30, RPL31, RPL32, RPL34, RPL35, RPL35A, RPL36, RPL37, RPL37A, RPL39, RPL39L, RPL4, RPL5, RPL6, RPL7, RPL7A, RPL8, RPL9, RPLP0, RPS10, RPS12, RPS13, RPS14, RPS15A, RPS16, RPS18, RPS2, RPS21, RPS23, RPS24, RPS25, RPS27A, RPS27L, RPS28, RPS3, RPS3A, RPS4X, RPS4Y1, RPS5, RPS6, RPS7, RPS8, RPS9, RPSA, RRM1, RRM2, RTN3, RUSC1, RUVBL2, S100A10, S100A11, S100A13, S100A6, SAC3D1, SACK1D, SAE1, SAMD9L, SAMSN1, SARNP, SASS6, SAT1, SATB1, SCCPDH, SDCBP, SDF2L1, SELENOH, SELENOS, SELENOW, SELL, SELPLG, SERBP1, SERPINB1, SERPINE2, SERPINH1, SERTAD2, SESN1, SET, SF3A2, SF3B2, SGO1, SGO2, SH2D1A, SH2D2A, SH3BP1, SHCBP1, SHMT1, SHMT2, SIRAL2, SIRPG, SIVA1, SKA1, SKA2, SKIL, SKP1, SLA, SLA2, SLAMF7, SLBP, SLC20A1, SLC25A1, SLC25A11, SLC25A39, SLC25A5, SLC29A1, SLC43A3, SLC5A3, SLC7A5, SLC7A6, SLFN13, SMAP2, SMARCA4, SMARCB1, SMC1A, SMC2, SMC3, SMC4, SMC6, SMDT1, SMIM3, SMS, SNAP23, SNAP29, SNRNP25, SNRNP40, SNRPA, SNRPA1, SNRPB, SNRPC, SNRPD1, SNRPD3, SNRPE, SNRPF, SNRPG, SNX10, SNX3, SNX5, SOD1, SORL1, SOX4, SPAG5, SPATS2L, SPC25, SPDL1, SQLE, SRGN, SRP14, SRP9, SRPK1, SRRT, SRSF10, SRSF3, SRSF4, SSBP2, SSNA1, SSRP1, ST13, ST3GAL1, STARD3NL, STIL, STIP1, STK17A, STK17B, STK4, STMN1, STOM, STOML2, SUB1, SUMO2, SUMO3, SUPT16H, SURF4, SUZ12, SVIP, SYNE2, SYNGR1, SYNGR2, SYTL2, SYTL3, TACC3, TAF15, TAF6, TAF7, TAGLN2, TALDO1, TANK, TBX21, TCERG1, TCF19, TCF7, TCP1, TEDC1, TENT5A, TENT5C, TESC, TEX30, TFDP1, TGFB1, TGIF1, THEM4, THOC3, THRAP3, TIAM1, TIFA, TIGIT, TIMELESS, TIMM10, TIMP1, TIPARP, TK1, TMEM106C, TMEM107, TMEM109, TMEM123, TMEM14A, TMEM14B, TMEM14C, TMEM160, TMEM18, TMEM258, TMEM97, TMIGD2, TMPO, TMSB4X, TMUB1, TMX1, TNFAIP3, TNFRSF18, TNFRSF1B, TNFRSF4, TNFSF10, TNFSF11, TNFSF13B, TNFSF14, TNFSF4, TOB1, TOMM5, TOP2A, TOPBP1, TOX2, TP53I13, TPGS2, TPI1, TPM3, TPM4, TPR, TPRKB, TPST2, TPT1, TPX2, TRA2B, TRAF3IP3, TRAF4, TRIB2, TRIM22, TRIP13, TROAP, TSC22D3, TSPAN14, TTC39C, TTF1, TTF2, TUBA1B, TUBA1C, TUBA4A, TUBB, TUBB4B, TUBG1, TUBGCP3, TXN, TXNDC17, TXNIP, TYMP, TYMS, UBA2, UBALD2, UBB, UBC, UBE2C, UBE2E3, UBE2F, UBE2I, UBE2L6, UBE2S, UBE2T, UBR7, UCP2, UFD1, UHRF1, UNG, UPF3B, UPP1, UQCC2, UQCR10, UQCRC1, UQCRQ, USP1, USP39, VBP1, VDAC1, VDAC3, VIM, VPS29, VPS37B, VRK1, VSIR, WDHD1, WDR1, WDR54, WDR76, WIPF1, WIPF3, XAF1, XBP1, XCL1, XCL2, XPO1, XRCC1, XRCC5, XRCC6, YBX1, YEATS4, YES1, YPEL5, YWHAG, YWHAH, YWHAQ, ZBTB16, ZC3H12A, ZDHHC12, ZEB2, ZFAND2A, ZFP36, ZFP36L1, ZFP36L2, ZNF600, ZNF683, ZWILCH, ZWINT
Column: 13293_2024_598_MOESM9_ESM.xlsx-S13_NK_celltype_marker_gene-gene

Genes (37): ALG13, CD160, CD74, CD99, CTSW, DDO, DDX3X, DDX3Y, EIF1AX, EIF1AY, EMD, FCGR3A, GFOD1, GPRIN3, HES4, HLA-B, IL2RB, JUNB, KDM6A, KLHL23, LDLRAD4, MDFI, MID1, NR4A2, NR4A3, PIK3R1, PMAIP1, PRKX, RPS26, RPS4X, RPS4Y1, TSC22D3, UTY, VPS37B, ZFP36L2, ZFY, ZNF331
Column: 13293_2024_598_MOESM9_ESM.xlsx-S14_NK_celltype_sex_DEGs-gene

Genes (392): AAMDC, ABCC1, ACTB, ADH1C, ADRM1, AK3, AKR1B10, ALDH2, ANKRD12, ANKRD37, APP, ARF1, ARF3, ATF5, ATP1B3, ATP2C1, ATP5MC3, ATP5PB, ATP5PF, ATP6V0B, ATP6V1F, BAG3, BAZ1A, BBC3, BCAM, BRD2, BRK1, BSG, BTG1, BTG2, C12orf75, C19orf33, C1QBP, C1QTNF12, CAV1, CCL2, CCL20, CCN2, CCND1, CCND2, CCNL1, CCT5, CD24, CD74, CD83, CDC20, CDKN1A, CDKN2A, CDKN2B, CEACAM6, CHCHD2, CHST11, CKAP4, CLDND1, CNIH4, COL1A1, COX7A2, COXFA4, COXFA4L3, CP, CPE, CRABP2, CRIP1, CRIP2, CRYAB, CST3, CTSB, CTSC, CTTN, CXCL14, CXCL17, CXCL3, DAPL1, DBI, DCUN1D5, DDX3X, DEFB1, DHX36, DIPK2A, DNAJB1, DSTN, DUSP6, DYNLRB1, EGR1, EIF1AX, EIF1AY, EIF2AK2, EIF2S3, EIF3E, EIF4A2, EMP2, EPHA2, EPHB4, ERBB2, ETV5, FABP5, FADD, FGF19, FLOT2, FNDC3B, FOSB, FST, FTL, FUS, FXYD3, FXYD5, GAL, GJA1, GLUL, GNG5, GPC1, GPC3, GPNMB, GPX2, GRB7, GSN, GSTM1, GSTM3, GUK1, H1-10, H1-2, H2AJ, H4C3, HCAR2, HCAR3, HEBP2, HES1, HLA-B, HLA-DMA, HLA-DPA1, HLA-DPB1, HLA-DQA1, HLA-DQA2, HLA-DQB1, HLA-DRA, HLA-DRB1, HLA-DRB5, HLA-E, HM13, HMGN1, HMGN2, HOPX, HSPA5, HSPA6, HSPB1, ICAM1, ID2, IER2, IER3, IFI27, IFI6, IGFBP3, IGFBP4, IGFBP5, IGFBP6, IGFBP7, IL1R2, IL32, INHBA, IRF1, ISG15, ITGA2, ITGA6, ITPKC, JPT1, JUN, JUNB, KDELR2, KDM6B, KLK11, KMT2E, KREMEN2, KRT14, KRT16, KRT19, KRT23, KRT6C, KRT8, LBH, LCN2, LDHA, LDHB, LGALS1, LGALS7, LIMA1, LPP, LRRC28, LSM3, LSM4, LSM7, LTBP4, LTO1, LUM, LY6D, LY6K, MAFB, MAGEA4, MAL2, MAT2A, MBNL1, MCL1, MDH2, MEF2A, MFAP4, MIA, MIEN1, MIF, MLEC, MLF1, MMP7, MOXD1, MT-ND3, MT1E, MT1G, MT2A, MTRFR, MUC4, MYADM, MYL12A, MYL12B, MYL9, MYLK, NAA20, NADSYN1, NCOA7, NDUFB9, NDUFC2, NFE2L2, NFE2L3, NFIB, NFKBIA, NGFR, NIFK, NINJ1, NIT2, NME1, NME2, NPTX2, NQO1, NR4A1, NUDT4, NUPR1, ODC1, OFD1, OLA1, P4HB, PAX9, PDCD5, PDE4B, PDIA3, PDPN, PERP, PFN2, PGM2L1, PHLDA1, PI3, PIGT, PIK3R3, PLBD1, PLK2, PNRC1, POLR2A, POLR2F, POLR2K, PPDPF, PPFIA1, PPIA, PPIB, PPP1R10, PPP1R14B, PPP1R2, PRKX, PRR4, PRSS21, PSMA7, PTGR1, RAB31, RAC1, RALGAPA1, RANBP1, RAP2B, RASSF6, RBP1, RGS16, RHBDD2, RHCG, RHOC, RNF213, RPL14, RPL18A, RPL23A, RPL24, RPL32, RPL35A, RPL41, RPL8, RPN2, RPS21, RPS26, RPS3, RPS4X, RPS4Y1, RSRP1, S100A14, S100A4, S100A7, S100A8, S100P, SAA1, SARAF, SBSPON, SCPEP1, SDF2, SEC62, SELENOM, SELENOS, SERP1, SERPINB3, SERPINE2, SERPINH1, SGK1, SKIL, SLC20A1, SLC25A5, SLC2A1, SLC2A3, SLC39A4, SLCO2A1, SNRPA1, SNRPB, SNRPD3, SNU13, SOSTDC1, SOX4, SOX9, SPCS1, SPINT2, SPRR1A, SPRR2A, SPRR2D, SPTSSB, SQLE, SQSTM1, SRRM2, SSR4, TAGLN, TAP1, TAPBP, TBX3, TCIM, TFDP2, TFF3, TGIF1, TGM2, TIMM13, TINAGL1, TIPARP, TM2D3, TMEM208, TMEM230, TMSB4X, TNF, TNFAIP2, TNFAIP3, TNFSF10, TOMM22, TPM2, TRA2B, TRAF4, TSC22D2, TSPAN1, TUBB6, TUSC3, TWSG1, TXN, UBA52, UBE2C, UBE2L3, UCHL1, UQCR10, UVRAG, VDAC2, VIM, WASF2, WFDC2, WSB1, WWTR1, YBX1, ZFAND2A, ZFP36L2, ZNF706, ZNG1E
Column: 13293_2024_598_MOESM9_ESM.xlsx-S16_Epi_sex_DEGs-symbol

Paper: PMC10941500 (part 5 of 5)
